Paper: PMC9010035 (part 2 of 2)
Gene lists read by software from the paper's tables and supplementary files (Rummagene). Names were converted to human gene symbols, whatever the organism studied; row order is not kept.

Column: Table2.XLSX-up_sample_3_vs_sample_0-Unnamed_1
Caption: Click here for additional data file
Genes (149): ABHD14A-ACY1, ACTR2, ADM2, AGO3, AGPAT5, AKAP12, AMACR, APH1B, ARCN1, ARFIP1, ARPC5, ASNS, BDKRB2, BGN, BZW1, C11orf98, C7orf25, CALD1, CANX, CAPZA1, CCDC117, CCNQ, CDK19, CDV3, CEP57, CHAC1, CIPC, CLTA, COL11A1, CST6, CYB561D1, DHFR2, DNAJC14, DNAJC9, EEF1AKMT3, EEF1G, EEIG1, F3, FAM217B, FIGNL1, FUNDC1, GARIN1A, GCNT1, GNG8, GOLM2, GRAMD2B, GRPEL2, HJURP, IER2, IL4R, INSIG1, IRAK4, JPT2, KLHL26, KNSTRN, KRTAP2-3, LCLAT1, LDHA, LHB, M6PR, MAPK1IP1L, MAPRE2, MC1R, MKI67, MMACHC, MPST, MPZL1, MRAS, MRPS35, MTHFD2, MXD1, NAA50, NIBAN2, NSRP1, NUP50, PALM2AKAP2, PAQR8, PEG10, PEX10, PGM3, PID1, PLAGL1, PLEKHB2, POLDIP3, PRKACA, PRR5L, PSAT1, PTP4A1, PVR, PWP2, RAD50, RAD51AP1, RAD54L2, RASA4B, RCAN2, RGS4, RHNO1, RNF182, RNMT, RPL36A-HNRNPH2, RPL7L1, RPS10-NUDT3, SCAMP5, SERTAD3, SH3BP1, SH3BP5L, SKA1, SLC16A1, SLC39A9, SLC48A1, SLC6A6, SLC7A11, SLC7A5, SMG8, SOCS6, SSH1, TCF19, TEN1, TGIF2, TIMM8B, TMED2, TMEM164, TMEM177, TMEM184B, TMOD2, TNNC2, TPD52L2, TRIM34, TRIM52, TSC22D3, UPF3A, VMA12, VMO1, XIAP, YWHAH, ZBED1, ZDHHC18, ZFP1, ZNF195, ZNF263, ZNF286A, ZNF473, ZNF48, ZNF579, ZNF584, ZNF791, ZNF836, ZNF91, ZNF93

Column: Table2.XLSX-down_sample_3-_vs_sample_0-Unnamed_1
Caption: Click here for additional data file
Genes (149): ACY1, ADIRF, AGPAT3, ANAPC11, AP3M2, APOL2, ARPC1B, ATP9A, B2M, BCL7B, BMF, C1orf198, CACFD1, CD164, CD274, CD320, CENPO, CLDN12, CMTM4, CNEP1R1, COPS7A, COX7A2L, CREB3L2, DEMA1, DOK1, DSTN, EHD1, EPDR1, ETFRF1, FAM174C, FAM219A, FBLN2, FILIP1L, FOXQ1, G6PC3, GABARAPL1, GNG2, GPD1L, GPX1, HAUS2, HBA2, HEXIM2, HGSNAT, HIVEP1, HS3ST2, HSD17B14, HSPE1-MOB4, HTD2, IFI6, IKZF4, KCTD20, KIAA1191, LAMTOR5, LDLRAP1, LEPROT, LGR4, LIMK1, LIPT1, LRRC32, MAFF, MAP1S, METRN, MICOS10-NBL1, MIEF2, MINDY2, MRPL19, MRPL55, MSRB3, MTFP1, MX1, NABP2, NAGLU, NCK2, NDUFA6, NIPSNAP1, NOPCHAP1, ORAI3, PALM2AKAP2, PAQR3, PAQR4, PBX1, PCDHGC3, PCDHGC4, PCMTD2, PDXP, PELI3, PHETA1, PTGES2, PTPN14, PTTG1IP, PUDP, RAVER1, RBM38, RENBP, RNF114, RNF208, RNF25, RNF6, RTL8C, RTN3, S100A4, SEC61A1, SELENOF, SETD2, SGSH, SLC35B2, SMIM3, SNRPD2, SRP14, STEAP2, STIMATE-MUSTN1, STX17, SUOX, TATDN2, TBCEL, TGFBR1, TM2D2, TMEM219, TMEM33, TMT1A, TNFSF12-TNFSF13, TOB1, TOMM40L, TRIM39-RPP21, TRIM6-TRIM34, TSLIG3A, TUT1, UNG, URGCP, VGF, VSTM2L, WDR45B, ZBTB20, ZBTB9, ZC3H4, ZDHHC23, ZHX1-C8orf76, ZNF253, ZNF254, ZNF3, ZNF302, ZNF34, ZNF501, ZNF512, ZNF551, ZNF589, ZNF627, ZNF766, ZNF844

Column: Table2.XLSX-up_sample_4_vs_sample_0-Unnamed_1
Caption: Click here for additional data file
Genes (438): ABCB6, ABHD4, ACKR3, ACTR2, ADA, ADAM12, ADAM17, ADGRL2, ADI1, ADM2, AFTPH, AGFG1, AGPAT5, ALDH1L2, AMMECR1, AMPD3, ANKRD1, ANKRD46, APEX1, APH1B, APOL6, ARL15, ARL5B, ARMC9, ARRDC3, ARRDC4, ASNS, ASNSD1, ATF3, ATF5, ATP11A, ATP6V1D, ATP6V1G2, AVL9, BAG2, BEND6, BEX4, BGN, BIVM, BNIP3L, BRMS1L, BRWD3, BTBD19, C11orf87, C21orf91, CAAP1, CALD1, CANT1, CANX, CAPZA1, CASD1, CAV2, CCDC117, CCL2, CCN4, CCN5, CCNL1, CDC37L1, CDK19, CDK5RAP3, CDKN1A, CDKN2AIP, CEBPG, CEMIP, CEND1, CFL2, CHAC1, CHD2, CHIC1, CHMP1B, CIPC, CITED2, CLDN11, CLIP4, CLK1, CLTA, CNOT6, COL12A1, COL15A1, COL8A1, CPA4, CS, CSDC2, CSF1, CSTA, CTH, CUL5, CXCL16, CXCL2, CXCL3, CXCL8, CYTL1, DAB1, DCLK2, DCUN1D1, DDIT4, DICER1, DNAJB4, DNAJB9, DTX3L, DUSP1, EEF1AKMT3, EEF1G, EFEMP1, EGR1, EID3, EIF2AK2, EIF3J, EIF4EBP1, ELL2, ELN, ENOX1, ENTPD7, EPSTI1, ETNK1, EVI2A, EVI2B, FAM156B, FAM234B, FAS, FGF2, FGF7, FHIP2A, FILIP1L, FOS, FOSB, FOXD1, FRMD5, FRS2, FST, FTH1, FUCA1, G6PD, GABRE, GALC, GARIN1A, GASK1B, GCLM, GDE1, GDF15, GDF5, GFRA1, GLI2, GLS, GOLM2, GPAT3, GPCPD1, GPR135, GPSM3, GPX3, GXYLT2, HERC6, HIPK3, HMGA2, HRH1, HSPA2, HSPB3, ICAM1, IER3, IFI44L, IFI6, IFIH1, IFIT1, IFIT2, IFIT3, IFITM1, IFNGR1, IGF2BP2, IL10RB, IL6, IL6ST, INSIG2, IPMK, IRAK4, IRF1, ISG15, ITGA11, ITGAV, ITPRIP, JPT2, JUNB, JUND, KCNJ8, KDM7A, KIAA0408, KIT, KITLG, KLF9, KLHL26, KLHL28, KRTAP1-5, L3HYPDH, LACC1, LARP4, LCLAT1, LDHA, LEPROTL1, LIFR, LOXL2, LRP12, LSM7, LURAP1L, LYPLA1, LYSMD2, LYSMD3, MAP1LC3B, MAP9, MAPK1IP1L, MAPRE2, MBNL2, MBTD1, MCL1, MDM2, MED21, MED29, MEDAG, MEST, MFAP2, MGARP, MICU3, MIEF1, MIER3, MIS12, MKX, MOB4, MOCOS, MRAS, MRPL3, MRPS35, MSANTD3-TMEFF1, MSC, MTHFD2, MX1, MXD1, NAA60, NAMPT, NAP1L5, NAPG, NATD1, NCOA7, NEK10, NEK7, NFKBIA, NFKBIZ, NINJ1, NOL4L, NOP53, NQO1, NR4A1, NR4A2, NR4A3, NREP, NUP50, NUPR1, OAS2, OCIAD1, ORMDL3, PALM2AKAP2, PAPPA, PARP12, PARP14, PCDHB2, PDCD4, PEDS1-UBE2V1, PER1, PEX10, PEX11B, PEX19, PFDN4, PGM3, PHGDH, PHLDA3, PID1, PIK3IP1, PIP4K2C, PLK3, PLOD2, PLPP5, PLSCR4, PNRC1, POLR3G, POU2F2, PPAN-P2RY11, PPFIBP1, PPM1D, PPP1R15B, PPP2R1B, PRDX1, PROSER1, PSAT1, PTBP2, PTBP3, PTEN, PTGFR, PTP4A1, PTPN12, PTX3, PVR, PWP2, PXK, PYROXD1, RAB11FIP2, RAB28, RAB31, RAB39B, RAB43, RAB8B, RAD50, RAD54L2, RBM39, RC3H2, REV3L, RGS2, RIGI, RNF13, RNF38, RNF41, RO60, RPS10-NUDT3, RRAD, RRAS2, RRM2B, RUNX2, SAMD12, SAMTOR, SCAMP5, SCG5, SCML1, SELENOT, SEMA3D, SERF1B, SERPINE2, SERPINF1, SESN1, SESN2, SESN3, SGK1, SIK1, SIKE1, SKIL, SLC15A3, SLC16A1, SLC16A7, SLC18B1, SLC2A3, SLC35D2, SLC35F5, SLC38A1, SLC48A1, SLC4A7, SLC6A6, SLC6A9, SLC7A11, SLC7A14, SLC7A5, SLC7A6, SMAD2, SMG8, SMIM13, SMIM43, SMPDL3A, SMYD3, SNU13, SNX12, SOCS5, SPARC, SQSTM1, SREK1, SSR1, STAT1, STBD1, STC2, STMN2, STRADB, SWAP70, TANK, TBC1D3B, TBC1D3C, TCIM, TCP11L2, TET1, TIMP2, TMED2, TMED5, TMEM170A, TMEM245, TMEM64, TMOD2, TNFRSF11B, TNFSF4, TNRC6A, TNRC6B, TOMM6, TOX4, TP53INP1, TRAM1, TRIB3, TRIM34, TSEN34, TUBE1, TUSC2, TXNIP, TXNRD1, UBC, UBE2V2, UBE2Z, UGCG, UHMK1, ULBP1, UPRT, VAPA, VEGFA, VLDLR, VMA12, VPS54, WARS1, WDFY1, XAF1, XBP1, XPOT, YARS1, YBX3, YOD1, YPEL3, ZBTB21, ZC3H12A, ZDBF2, ZFAND5, ZMAT3, ZNF281, ZNF286A, ZNF473, ZNF48, ZNF548, ZNF613, ZNF800, ZNF808, ZNF91

Column: Table2.XLSX-down_sample_4_vs_sample_0-Unnamed_1
Caption: Click here for additional data file
Genes (758): AAMDC, ABLIM3, ACO2, ACOT2, ACTR1B, ACY1, ADAM15, ADCK2, ADCY9, ADD2, ADISSP, ADNP2, ADRA1D, AHNAK2, AKT1, AMDHD2, ANXA6, AP3M2, APBA2, APCDD1L, APEH, ARHGAP1, ARHGAP21, ARHGAP33, ARHGAP5, ARL10, ARPIN, ASF1B, ATAD2, ATAD3A, ATF1, ATL1, ATP6V0C, ATP9A, ATRIP, AURKA, AURKB, B3GALNT1, B4GALT1, BAALC, BACE1, BCL2L1, BCL2L2, BCL7A, BCL7B, BICD2, BIRC5, BIVM-ERCC5, BLOC1S3, BOK, BOP1, BRCA1, BRCA2, BTBD6, BUB1B, C11orf24, C14orf132, C1orf122, C21orf58, C6orf47, C9orf40, C9orf78, CAB39, CABLES2, CAD, CAMKK2, CARM1, CASTOR2, CAVIN1, CBX6, CCDC15, CCDC25, CCDC92, CCHCR1, CCIN, CCNE2, CCNF, CD151, CD164, CD320, CD68, CD9, CDC37, CDC45, CDC50A, CDC6, CDCA5, CDCP1, CDH24, CDK14, CDK16, CDK2, CDKN2C, CDR2L, CDT1, CENPA, CENPB, CENPF, CENPI, CENPN, CENPO, CENPW, CEP128, CEP131, CEP20, CEP55, CHAF1A, CHAF1B, CHRAC1, CHST14, CHST3, CISD2, CIT, CKAP2L, CLEC14A, CLIP2, CLP1, CLSPN, CLTB, CNEP1R1, COG8, COMMD4, COMTD1, COPRS, COPS8, COX7A1, CREB3, CRELD2, CRYAB, CRYL1, CSE1L, CSK, CSRP1, CTNNBIP1, CTSL, CTTN, DAG1, DBN1, DCBLD2, DCLRE1B, DDA1, DDIT4L, DDX19A, DDX23, DDX54, DEGS1, DENND5A, DHCR24, DHX37, DIAPH1, DIRAS3, DLG5, DNER, DOK1, DPCD, DPYSL2, DSN1, DTL, DTYMK, DYNC2I2, E2F1, E2F8, ECE1, ECH1, EDNRA, EHD1, EMC6, EMG1, EML1, EMP2, EPB41L3, EPDR1, EPHB1, EPN1, ERG, ERLIN1, ERO1A, ESCO2, ESYT1, ETS2, EXO1, EXO5, EXTL3, FAM107B, FAM110B, FAM171A1, FAM174C, FAM219A, FAM219B, FAM32A, FAM47E-STBD1, FANCI, FBF1, FBLN2, FBLN7, FBXL18, FCRLA, FCRLB, FDPS, FEN1, FGF5, FKBP11, FNDC10, FOXM1, FOXP4, FOXRED2, G3BP2, G6PC3, GABARAPL1, GALNT18, GALNT6, GANAB, GATAD2A, GHDC, GINS2, GINS3, GINS4, GLCE, GLE1, GLTP, GNA11, GNAI2, GNG2, GOLGA2, GOLGA3, GOPC, GPAA1, GPR3, GPRIN1, GPX8, GRIN2D, GTSE1, GYS1, H1-1, H1-2, H1-3, H1-4, H1-5, H2AC11, H2AC12, H2AC13, H2AC14, H2AC15, H2AC16, H2AC17, H2AC18, H2AC19, H2AC20, H2AC21, H2AC4, H2AC7, H2AC8, H2AJ, H2AX, H2AZ1, H2BC11, H2BC12, H2BC12L, H2BC13, H2BC14, H2BC15, H2BC17, H2BC18, H2BC3, H2BC5, H2BC9, H3C1, H3C10, H3C11, H3C12, H3C13, H3C14, H3C15, H3C2, H3C3, H3C4, H3C6, H3C7, H3C8, H4C1, H4C11, H4C12, H4C13, H4C14, H4C15, H4C2, H4C3, H4C4, H4C5, H4C6, H4C8, H4C9, HABP4, HARS2, HAS2, HASPIN, HBA1, HBA2, HCFC1, HDAC1, HDGFL2, HELLS, HEXIM2, HGSNAT, HIRIP3, HIVEP1, HJURP, HMGN2, HNRNPA1L2, HROB, HS3ST2, HS3ST3A1, HSDL2, HTD2, ICMT, ID2, IFI27L2, IFI30, IFT54, IGFBP4, IL13RA2, IL1R1, INCENP, INF2, INPP5A, IQGAP3, IRX3, ISG20L2, ISY1-RAB43, JOSD2, KCNC4, KCNJ15, KCNN4, KCNS3, KCTD20, KDM2B, KIAA1217, KIF1C, KIF2C, KIF3C, KIF4A, KIFC1, KLF13, KLHDC8B, KNSTRN, KRT19, KRT34, LAMTOR5, LBHD1, LDLRAP1, LIG1, LIMS1, LMF2, LMNB2, LPCAT1, LRFN4, LRRC15, LRRC20, LRRC32, LRRC45, LRRC8D, LSM2, LTBP1, MAD2L2, MAEA, MAF1, MAFB, MAMSTR, MANF, MAP1A, MAP1S, MAP3K6, MAP7D1, MCM10, MCM2, MCM3, MCM4, MCM5, MCM6, MCM7, MCM8, MEA1, MED11, MELK, MESD, MEX3D, MGLL, MICAL2, MICOS10-NBL1, MIEF2, MLEC, MMP1, MND1, MPDU1, MPZL1, MRAP2, MRFAP1, MRPL49, MRPS2, MRPS34, MRTFB, MSRB3, MT1X, MVD, MXD3, MYBL2, MYH9, MYO18A, MYO9B, NAAA, NACC1, NCAPG2, NCAPH, NCAPH2, NCBP2AS2, NCK2, NDC80, NDOR1, NDUFS2, NEDD8-MDP1, NEIL3, NELFB, NEMP1, NES, NEURL1B, NFATC2IP, NFE2L1, NFKBIB, NGEF, NGFR, NHSL2, NHSL3, NICOL1, NIP7, NIPSNAP1, NKAPD1, NOG, NOLC1, NOTCH3, NPDC1, NPM3, NPR3, NPTX1, NR1H2, NRM, NSD2, NT5DC3, NTNG1, NUBP2, NUDC, NUDCD3, NUDT22, NUDT8, NUSAP1, OGFR, OLFML2B, ORC1, OSBPL5, PAFAH1B2, PALM2AKAP2, PAQR4, PARL, PARP2, PCMTD2, PCNX3, PDF, PDSS2, PDXP, PELI3, PERP, PET117, PFKL, PGAP6, PGF, PHETA1, PHETA2, PHF5A, PIGW, PIMREG, PITX2, PKMYT1, PKN3, PLA2G12A, PLA2G15, PLCB3, PLCE1, PLCL2, PLCXD1, PLEC, PLEK2, PLEKHM1, PLEKHM2, PLXNA1, PMF1-BGLAP, PMVK, POC1A, PODXL, POFUT1, POLA2, POLD1, POLD2, POLD4, POLE, POLR2C, POLR2D, POMGNT1, PPP1R14B, PPP1R18, PPP1R3E, PPP1R9B, PPP2R3A, PRAC2, PRC1, PRDX4, PRKAR2A, PRKG2, PRMT6, PRPS2, PRRG1, PSG5, PSKH1, PSMC3, PSMC3IP, PTGS2, PTMS, PYCR3, QPRT, R3HCC1, RAB11A, RAB40C, RABGEF1, RABL6, RAC1, RAD23A, RAD51, RAD54L, RAPGEF1, RASA3, RASA4B, RASD2, RBAK, RBL1, RBM15B, RBM38, RCC1L, RECQL4, REEP4, RELL1, REST, RFC2, RFC3, RFC5, RFWD3, RGCC, RGS19, RGS4, RIBC2, RIN2, RNASEH2A, RNASEH2C, RNF114, RNF144A, RNF152, RNF25, RPL26L1, RPL39L, RPP25, RPS6KA4, RRBP1, RRM1, RRM2, RRP7A, RTN3, S100A4, SAC3D1, SAMD1, SCAF1, SCAMP4, SCARA3, SCARF2, SDC1, SDC4, SDF2L1, SEC11A, SEC61A1, SEMA7A, SENP3, SEPHS1, SEPTIN9, SETD7, SF3B2, SFRP1, SH2B1, SHCBP1, SIGLEC15, SIPA1, SIPA1L1, SIPA1L3, SIVA1, SKA2, SLC17A9, SLC25A1, SLC25A29, SLC27A4, SLC30A6, SLC33A1, SLC35B2, SLC36A1, SLC66A2, SLC7A8, SMAD5, SMC1A, SMPD4, SMTN, SNAI1, SNAPC2, SNRPA, SNX8, SOX12, SPC24, SPC25, SPECC1L, SPHKAP, SPRY4, SRP9, STIL, STIMATE-MUSTN1, STMN1, STMN3, STX12, STX16, STX2, SULF1, SUN2, SUOX, SUV39H1, SUV39H2, SWI5, SYNE2, SYTL3, TACC3, TBC1D10B, TBC1D9B, TCEANC2, TCF19, TCF3, TCF7, TCOF1, TELO2, TFDP1, TFPI2, TFRC, TGFB1, TGFBR1, TGOLN2, THBD, TICRR, TIMELESS, TK1, TLCD1, TLE1, TLE5, TM2D2, TMED9, TMEM106C, TMEM132B, TMEM141, TMEM158, TMEM200B, TMEM219, TMEM33, TNFAIP1, TNFSF12-TNFSF13, TOLLIP, TOMM22, TOMM34, TONSL, TOR4A, TPM4, TPX2, TRAF3, TRAPPC12, TREX2, TRIM6-TRIM34, TRIOBP, TRIP13, TRNP1, TROAP, TSLIG3A, TSR2, TTC9C, TTLL12, TUBA1C, TUBB3, TXNDC12, TYMS, TYRO3, UBE2T, UBE2V1, UBFD1, UHRF1, UNC45A, UNG, USF3, USP21, VANGL1, VAPB, VASP, VAT1, VGF, VOPP1, VPS25, WBP11, WBP4, WDHD1, WDR24, WDR45B, WDR54, WDR62, WDR76, WNT7B, XRCC2, YIPF3, YTHDF2, YTHDF3, ZC3H4, ZCCHC24, ZDHHC16, ZDHHC18, ZFP62, ZFP90, ZHX1-C8orf76, ZIK1, ZNF205, ZNF227, ZNF253, ZNF302, ZNF324, ZNF367, ZNF41, ZNF426, ZNF445, ZNF501, ZNF521, ZNF536, ZNF551, ZNF580, ZNF616, ZNF618, ZNF629, ZNF641, ZNF664, ZNF724, ZNF730, ZNF845, ZSWIM9, ZW10, ZWINT

Column: Table8.DOCX-0-VTN
Caption: Click here for additional data file
Genes (10): CHD3, CYB5R5, FOXM1, GNG5, NIPAL3, POMZP3, PSMD7, RPS27A, TFPT, TMEM204
